Source: Rummagene, which extracts columns of genes from supplementary tables. Genes are given as human symbols even where the study used another organism, and not in the table's order.

Genes (13): RPS25, RPS19, RPS16, RPS23, RPS15, RPS20, RPS17, RPS5, RPS13, PSMD1, RPS21, RPS18, RPS24
Column: nihms-1831721.nxml--ID
Caption: aged 18–82 (14 male and 11 female; 13 younger (<50y/o) and 12 older (≥50y/o) (**Table 1**)  Demographics of all participants. BMI: body mass index. HR: Mean heart rate during dDWI acquisition. BPM: beats per minuteS1S2S3S4S5S6S7S8S9S10S11S12S13S14S15S16S17S18S19S20S21S22S23S24S25

Paper: PMC9434732
